Paper: PMC10925320
Gene lists read by software from the paper's tables and supplementary files (Rummagene). Names were converted to human gene symbols, whatever the organism studied; row order is not kept.

Column: media-2.xlsx-Table_S4-Entrez_Gene_Symbols
Genes (214): AASS ABHD2 ABHD6 ACADSB ACAT1 ACBD5 ACO2 ACOX3 ACSL1 ACSS1 ADA ADAD2 ADCY9 ADHFE1 ADSS1 AGL AHCYL2 AK1 ALDH3B1 ALDH5A1 ALDH6A1 ALDH9A1 ANKH ASRGL1 B4GALT2 B4GALT6 BCKDHB BDH1 BDH2 BST1 CDO1 CERT1 CHI3L1 CKMT2 CLYBL CNDP1 COL16A1 COL1A1 COL1A2 COL27A1 COL4A1 COL4A2 COL4A5 COL5A1 COL5A2 COL6A2 COL7A1 COL9A2 COLGALT1 CPT1A CPT2 CRYL1 CTBS CTH CTNS CTPS1 CYP4V2 DCT DPYD DPYSL3 DPYSL4 DTYMK EIF5A ELOVL7 ENPP2 ENPP4 ENPP5 ENTPD3 FADS1 FLVCR2 FN3K FOLR3 GALNT1 GALNT11 GALNT12 GALNT13 GALNT2 GFUS GLDC GLUL GMPPA GMPR GMPS GNPDA1 GNS GOT2 H6PD HIBADH HNMT HPD HS3ST3A1 HS3ST3B1 HYAL3 IDH1 IMPDH1 INPP5K ITPA ITPKB LARGE2 LDHA LIPG LPL MAN1A1 MAN1C1 MAN2A1 MAN2A2 MAN2B2 MANEA MAOA MGAT4A MGAT4B MGLL MTARC1 MTR NANS NDST1 NME1 NMNAT3 NPC1 NT5DC1 NT5DC3 NT5E NUDT1 NUDT12 NUDT21 NUDT7 OGDH OGDHL OXCT1 P3H4 P4HA2 P4HA3 P4HB PC PCYOX1 PDE2A PDE4B PDE4C PDE5A PECR PFKFB2 PFKFB4 PFKM PGAM2 PGAP1 PGLS PGM2L1 PHYH PI4KA PIK3C2A PIK3CD PIK3R1 PIP5K1B PLOD1 PLOD2 PMM2 PNPLA3 PRODH PRPS2 PTEN PYCR1 SCD5 SIAE SLC13A3 SLC15A3 SLC16A1 SLC16A10 SLC16A12 SLC16A14 SLC16A7 SLC16A8 SLC1A5 SLC1A7 SLC22A1 SLC22A3 SLC23A2 SLC25A22 SLC25A30 SLC25A4 SLC25A40 SLC27A2 SLC27A6 SLC29A1 SLC29A4 SLC2A1 SLC2A12 SLC2A13 SLC2A6 SLC33A1 SLC35A5 SLC35F5 SLC38A2 SLC45A2 SLC45A3 SLC45A4 SLC46A1 SLC47A1 SLC5A3 SLC60A1 SLC6A13 SLC6A15 SLC6A20 SLC7A2 SLC7A8 ST3GAL5 ST6GALNAC2 STARD10 STRA6 SULF2 TK1 TYMP TYRP1 UAP1 UCK2
